Paper: PMC4665659
Gene lists read by software from the paper's tables and supplementary files (Rummagene). Names were converted to human gene symbols, whatever the organism studied; row order is not kept.

Column: j-48-01785.nxml--Label
Caption: The S values listed in Tables 4 **▸**  Comparison of TLS+INV (S INV) derived ADPs with SHADE (S S) ADPs for the example of L-phenylalaninium hydrogen maleateH10H11H12H13H2H3H41
Genes (5): HSPB8 HM13 H1-0 CDV3 RLN2
